Gene lists read by software from the paper's tables and supplementary files (Rummagene). Names were converted to human gene symbols, whatever the organism studied; row order is not kept.

Genes (18): EFNA4 H2AC12 H3C8 FILIP1L H3C2 ADAM19 H3C7 TSPYL5 ASB2 H3C12 NNMT PLP1 H2BC17 H2AC11 TMC5 CXCL5 H3C10 H2BC11
Column: 41467_2024_51676_MOESM1_ESM.pdf-1-Ensembl_ID; 41467_2024_51676_MOESM1_ESM.pdf-1-Gene_symbol

Paper: PMC11362472
